Paper: PMC11536877
Source: Rummagene, which extracts columns of genes from supplementary tables. Genes are given as human symbols even where the study used another organism, and not in the table's order.

Column: 13023_2024_Article_3395.nxml-Table_2-Gene_and_variants_found_causative_of_phenotype
Genes (10): SPINK5, ABCA12, SLC27A4, KRT2, STS, ALOXE3, KRT10, FLG, ALOX12B, TGM1

Column: 13023_2024_Article_3395.nxml-Table_2-Unnamed_4
Genes (11): ALOXE3, ALOX12B, DSP, ABCA12, ERCC3, TGM1, WNT10A, VPS33B, FLG, STS, GTF2H5

Column: 13023_2024_3395_MOESM2_ESM.docx-0-Gene
Genes (23): ALDH3A2, GJB3, GTF2H5, KRT1, POMP, KRT2, GJA1, DSG1, DSP, STS, ST14, ERCC2, LORICRIN, KRT16, KRT10, GJB4, AAGAB, SPINK5, GJB2, FLG, ERCC3, WNT10A, KRT9

Column: 13023_2024_3395_MOESM4_ESM.docx-0-Gene
Genes (18): POMP, ALOX12B, SLC27A4, CERS3, ALDH3A2, ALOXE3, PNPLA1, STS, NIPAL4, CYP4F22, DSP, ABCA12, LORICRIN, SPINK5, TGM1, FLG, KRT10, KRT9
